Paper: PMC11416690
Source: Rummagene, which extracts columns of genes from supplementary tables. Genes are given as human symbols even where the study used another organism, and not in the table's order.

Column: mmc1.pdf-1-CD45_BC
Genes (25): B3GAT1, CCR4, CCR6, CCR7, CD14, CD19, CD24, CD27, CD33, CD38, CD4, CD5, CD8A, CXCR3, CXCR5, ENTPD1, FAS, ICOS, IL3RA, IL7R, KLRB1, NCAM1, NT5E, PECAM1, TNFRSF4
